Gene lists read by software from the paper's tables and supplementary files (Rummagene). Names were converted to human gene symbols, whatever the organism studied; row order is not kept.

Genes (15): ADAMTS1 ALPL ARHGAP21 BEST3 DUSP6 EP300 ERLEC1 EVC EVC2 GHR GLI2 KRT7 MYO1H PLXNA2 SSX2IP
Column: main.nxml--Gene
Caption: in the NCBI dbSNP database, 56 missense SNPs were screened in 27 different genes (**Table 1**)  Global frequency and allelic change of 56 screened SNPsKRT7rs2608009MYO1Hrs3825393PLXNA2rs3748735rs2782948SSX2IPADAMTS1ALPLARHGAP21rs1127893DUSP6rs770087EVCrs2302075rs2291157rs1383180EVC2rs4689278rs730469GHRBEST3EP300ERLEC1GLI2rs12711538rs3738880

Paper: PMC10203774
